Gene lists read by software from the paper's tables and supplementary files (Rummagene). Names were converted to human gene symbols, whatever the organism studied; row order is not kept.

Genes (5): CDH22, GALNT14, POM121L12, S100A10, THEM4
Column: 41598_2018_Article_30646.nxml--Closest_gene
Caption: in the SZ group and 1 SNP in the ALL group (Fig. 1, Table **2**)  Whole-genome QTL results with the horizontal position gain (HPG)THEM4S100A10POM121L12CDH22GALNT14

Paper: PMC6098030
